Paper: PMC9845120
Source: Rummagene, which extracts columns of genes from supplementary tables. Genes are given as human symbols even where the study used another organism, and not in the table's order.

Column: CTM2-13-e1129-s002.docx-2-Protein_array
Caption: Tech.Co, whereas the guide RNA were designed to use the CRISPR Design (http://crispr.mit.edu/) (Table **S1**)  Figure S1 Functional analysis of lncRNA BCFigure S2 BC promoted lung cancer metastasisFigure S3 Domain mapping of lncRNA BCFigure S4 BC enhanced epithelial–mesenchymal transitionFigure S5 IMPAD1 association with EMT in lung cancer cellsFigure S6 BC regulated IMPAD1 alternative splicingFigure S7 Proteins identified in the BC complexFigure S8 BC expression analysis in LUAD and other tumoursTable S1 Summary of primers used in the studyTable S2 List of top differential expression LncRNAs (95C vs. 95D, fold change > 3)Table S3 Potential BC binding proteins  Click here for additional data file
Genes (48): ACOT7 BDH2 CCN5 CPEB4 CPNE2 CPT1A CRYZ CSTF2 ESRP1 HNRNPA1 HNRNPAB HNRNPC HNRNPD HNRNPF HNRNPK IGF2BP1 IGFBP1 MARCKSL1 MEX3C MGMT MPG MSI2 N4BP1 NAMPT NIPAL3 NOVA1 NUCLEOLIN PABPC1 PABPC5 PCBP3 POLB PTBP3 QKI RALYL RBM3 RBM38 RBPMS SF3B4 SH3BP1 SLC35E3 SMPD1 SSBP1 TFAP2E TIA1 U2AF2 XAGE1A YBX2 YBX3

Column: CTM2-13-e1129-s002.docx-2-RNA_pulldown_Mass
Genes (138): ACTB AIFM1 ALB ANXA2 ARG1 ATP5F1A ATP5F1B ATP5F1C AZGP1 BLMH CALML5 CASP14 CDCA8 CDSN CSTA CTSD DCD DDX3Y DDX5 DES DLAT DSC1 DSG1 DSP EEF1A1 EEF2 ERI2 FLG2 FUS G3BP1 GAPDH GCN1 GNB1 H1-0 H1-2 H1-5 H1-6 H2AC4 H2BC3 H4C1 HBB HNRNPCL1 HNRNPD HNRNPH1 HNRNPK HNRNPL HNRNPM HNRNPR HNRNPU HRNR HSP90AB1 HSP90B1 HSPA1L HSPA5 HSPA6 HSPA8 HSPA9 HSPD1 HYOU1 IGF2BP1 INA IWS1 JUP LDHA LMNA LMNB1 LMNB2 LRP5 LYZ MATR3 NEFL NOLC1 NOP2 NPM1 NUCLEOLIN PABPC1 PARP1 PDIA4 PGK1 PHB1 PHB2 PIP PKM PKP1 PRDX1 PSMA8 RBM3 RPL11 RPL18 RPL29 RPL4 RPL6 RPL7 RPL7A RPL8 RPLP0 RPLP1 RPN1 RPN2 RPS14 RPS16 RPS2 RPS23 RPS25 RPS3 RPS4X S100A7 S100A8 S100A9 SBSN SERPINB12 SF3B4 SFPQ SLC25A11 SLC25A5 SLC25A6 SLC3A2 SMC6 SNRPA1 SNRPB SRSF3 SYNCRIP TAF15 TGM1 TMPRSS11E TPI1 TRAP1 TUBA1A TUBB TUBB2A TXN UBB VDAC1 VDAC2 VDAC3 VIM XRCC6 YWHAZ
